Paper: PMC5316187
Source: Rummagene, which extracts columns of genes from supplementary tables. Genes are given as human symbols even where the study used another organism, and not in the table's order.

Column: 12879_2017_2246_MOESM1_ESM.docx-0-Additional_File_1_Gene_expression_profiling_of_frontal_lobe_subcortical_white_matter
Genes (24): ISG15 MX1 IRF7 CD14 GFAP CXCL9 IFIT1 IRF3 CXCL10 TNF IFIT2 CD68 MBP IL1B MAG IRF1 SNAP25 OLIG1 IFITM1 IL6 PECAM1 GRIN2A GRIN1 SYN1
